Paper: PMC3563080
Source: Rummagene, which extracts columns of genes from supplementary tables. Genes are given as human symbols even where the study used another organism, and not in the table's order.

Column: thnov03p0040.nxml--Chemokine
Caption: Other chemokines such as CXCL9, CXCL**1**  Chemokines implicated in IBD, and their distribution in intestinal mucosa. IECs: intestinal epithelial cells; Mo: monocytes/macrophages; F: fibroblasts; N: neutrophils; NK: natural killers; Eo: Eosinophils; DC: dendritic cells; Ba: Basophils. * denotes weak interactionCXCL8CXCL9CXCL10CXCL11CCL2CCL3CCL4CCL5CCL7CCL8CCL20CCL25CCL28CX3CL1
Genes (14): CCL28, CXCL10, CCL20, CXCL9, CCL3, CCL7, CCL4, CXCL8, CX3CL1, CCL25, CCL5, CXCL11, CCL8, CCL2
